Gene lists read by software from the paper's tables and supplementary files (Rummagene). Names were converted to human gene symbols, whatever the organism studied; row order is not kept.

Genes (8): CEBPA, DIO3, DLK1, GRB10, IGF2, IGF2R, PEG3, PPARG
Column: fgene-04-00049.nxml--Gene
Caption: (HY, CN, DG) and corresponding dam placental tissues using quantitative real-time PCR (qRT-PCR). Table **3**  P-values of the effects of diet and sex on the expression of 11 genes in four fetal sheep tissuesH19IGF2RGRB10MEG8IGF2PEG1.2PEG3DLK1DIO3PPARGCEBPA

Paper: PMC3617393
